Gene lists read by software from the paper's tables and supplementary files (Rummagene). Names were converted to human gene symbols, whatever the organism studied; row order is not kept.

Genes (31): SLC16A1 MELTF CD46 CD276 ITGB2 SEMA4B CD151 CDH11 TFRC MME HSPG2 TMEM87A SDC4 CD59 BCAM NECTIN2 EPHB4 ERBB2 CD9 ALCAM MCAM SLC12A7 CDCP1 PLXNA1 L1CAM PODXL THBS1 CLDN4 PLAUR PTPRJ CD81
Column: mmc2.xlsx-Sheet2-Final

Genes (13): TFRC MCAM EPHB4 ERBB2 CD9 CLDN4 BCAM L1CAM CD46 ALCAM MELTF CD81 CDCP1
Column: mmc2.xlsx-Sheet2-Unnamed_18

Paper: PMC9971552
